Paper: PMC7694352
Gene lists read by software from the paper's tables and supplementary files (Rummagene). Names were converted to human gene symbols, whatever the organism studied; row order is not kept.

Column: 12864_2020_7267_MOESM10_ESM.xlsx-Table_S7-Unnamed_1
Caption: the same samples. The primer information for PCR validation was provided in Additional file **10**  Additional file 10: Table S7. List of the primer information for the validation of CNVs by PCR and qPCR
Genes (9): AHCY ASIP FOXO3 IGLON5 ITCH KCNU1 MC1R PRSS22 RARB

Column: 12864_2020_7267_MOESM7_ESM.xlsx-Table_S5-2-Unnamed_4
Caption: The genome-wide average FST was 0.068 (median FST = 0.009) across a total of 8**7**  Additional file 7: Table S5. List of highly differentiated CNVs between BI and domestic goats and between TC and lowland goats
Genes (67): ADAMTS17 AFG2A AOAH AP2A2 APLF APOL3 ARNT2 ATP1A1 BLTP1 BMPR1B CA10 CACNA2D1 CCSER1 CDCP2 CEP112 CLCA1 CNTN5 COG5 CWC22 EFCAB11 ETV1 EXOC3L4 FANCC GALNT13 GBP1 GBP5 HOMER1 IGSF21 IL6 INTS13 KCNU1 KDM4C KSR1 LAIR1 MAP3K13 MDGA2 MTA1 MYADM MYH8 NSD3 OSBPL5 PCTP PLCB1 PLCE1 PPHLN1 PPM1A PPP1R12B PRDM16 PRDM2 PRKDC RIC3 SDK1 SEMA3D SPATS2L SPINDOC SSBP2 STK32B SV2C TCF4 THOC3 TMEM232 TNFAIP2 UIMC1 WAC XPNPEP3 ZNF665 ZSWIM5

Column: 12864_2020_7267_MOESM5_ESM.xlsx-Table_S3-2-Unnamed_4
Caption: By merging overlapping CNVs across all the 8**5**  Additional file 5: Table S3. List of CNVRs and genes overlapping with CNVRs identified in this study
Genes (1774): A1CF AADACL3 AADAT AAK1 ABCB1 ABCB10 ABCB8 ABCF1 ABHD17C ABHD18 ABI3BP ABTB2 ACACA ACADL ACAT1 ACOT11 ACP4 ACTA1 ACTBL2 ACTR10 ACTR1B ACTR2 ADAM2 ADAM32 ADAM9 ADAMTS1 ADAMTS17 ADAMTS2 ADAMTS20 ADAMTS3 ADAMTS5 ADAMTS6 ADAMTSL3 ADAP2 ADCK5 ADCY5 ADGRA2 ADGRB3 ADGRE2 ADGRL3 ADGRL4 ADIRF ADM5 ADORA1 ADRA1A ADRA1B ADRA2B ADRB3 ADSS1 AFDN AFG2A AFTPH AGGF1 AGPS AGXT AHCY AIDA AIMP1 AIP AK4 AK7 AKAP19 AKAP5 AKAP9 AKT1S1 AKT3 AKTIP ALB ALCAM ALDH16A1 ALDH3B1 ALDH3B2 ALDOB ALG12 ALG14 ALKBH8 ALX4 AMFR AMMECR1L AMPH ANAPC1 ANKIB1 ANKRA2 ANKRD23 ANKRD39 ANKS1B ANO1 ANO9 ANTXR1 ANTXR2 ANXA10 ANXA4 AOAH AOC1 AOPEP AOX1 AP2A1 AP2A2 AP2B1 AP3B1 APBB2 APLF APOC3 APOOL APP ARAP3 ARB2A ARF1 ARGLU1 ARHGAP10 ARHGAP25 ARHGEF1 ARHGEF28 ARHGEF5 ARID5A ARL4C ARMC10 ARNT2 ARSB ARV1 ASAH2 ASH2L ASIC2 ASIC3 ASIP ASPDH ASPM ASPRV1 ASTL ATAD1 ATAD2 ATAD5 ATAT1 ATF5 ATG10 ATG9B ATM ATP10B ATP1A1 ATP1A3 ATP1B3 ATP2B4 ATP5PF ATP6V0E1 ATP6V1G3 ATRNL1 AURKC AXL AZI2 AZIN1 B3GALNT2 B3GAT2 B3GNT8 B9D2 BAAT BAG4 BANF2 BAX BBS2 BCAP29 BCAT2 BCHE BCKDHA BCL2A1 BCL2L11 BCL2L12 BFSP1 BFSP2 BHMT BHMT2 BIN1 BLTP1 BLZF1 BMI1 BMP10 BMPR1A BMPR1B BNC1 BNC2 BNIP3L BOP1 BPIFA2 BRD1 BRD10 BRD9 BRF2 BRINP3 BRSK1 BSND BTAF1 BTBD1 BTF3 BTG3 BUB1 BZW1 C11orf65 C11orf87 C17orf67 C17orf75 C17orf78 C18orf63 C19orf84 C1QTNF2 C1orf198 C1orf210 C21orf91 C2orf42 C3orf70 C4BPA C6orf136 C6orf15 C8orf34 CA10 CA11 CABP2 CABP4 CACNA1A CACNA1E CACNA2D1 CACNG6 CACNG7 CACNG8 CALCOCO1 CALM2 CAMK1D CAMK2D CAMK4 CAMTA1 CARD11 CARNS1 CARS2 CASP8 CASQ2 CASR CATSPERQ CBLL1 CBR4 CCBE1 CCDC106 CCDC126 CCDC14 CCDC148 CCDC166 CCDC192 CCDC3 CCDC34 CCDC59 CCDC71L CCDC73 CCDC88C CCDC93 CCDC97 CCER1 CCHCR1 CCL14 CCL17 CCL5 CCND1 CCNJL CCR4 CCSAP CCSER1 CCT6B CD101 CD163 CD2 CD34 CD37 CD58 CD69 CD79A CDC14A CDC20 CDC42EP5 CDCA2 CDCP2 CDH20 CDH4 CDH5 CDHR3 CDHR5 CDK13 CDK14 CDK2AP2 CDK5 CDK5R1 CDKAL1 CDSN CDX2 CELF4 CEMIP CENPK CEP112 CEP162 CEP55 CEP68 CERT1 CES5A CFAP161 CFAP52 CFAP57 CFH CFHR5 CFLAR CHD1L CHD5 CHD6 CHD9 CHI3L1 CHIA CHKA CHL1 CHODL CHORDC1 CIAO1 CIC CIMAP2 CLASP1 CLASP2 CLCA1 CLCA2 CLCA4 CLDND2 CLEC11A CLK1 CLOCK CLSTN2 CMC1 CMPK2 CMTM4 CMTM6 CMTM7 CMTM8 CMYA5 CNFN CNGB3 CNMD CNN3 CNNM3 CNNM4 CNOT10 CNOT4 CNTFR CNTN5 CNTN6 CNTNAP4 CNTNAP5 COA8 COBLL1 COG5 COL14A1 COL24A1 COL6A2 COPG2 COPRS CORO1B COX5B COX6B2 COX7A2L COXFA4 CPE CPEB3 CPNE8 CPQ CPSF1 CPT1A CPT1C CPT2 CRHBP CRLF3 CRTAP CSMD1 CSMD2 CSMD3 CSRP1 CSTF3 CSTPP1 CTBP2 CTNND2 CTSL CTTN CTU1 CUL5 CWC22 CWC27 CYB5A CYB5R4 CYB5R5 CYC1 CYP26A1 CYP26B1 CYP26C1 CYP27C1 CYP2S1 CYP4B1 CYP4X1 CYP51A1 CYTH2 CZIB DAPK1 DBF4 DBP DBT DCLK1 DCLK2 DCN DCSTAMP DCUN1D5 DDHD1 DDHD2 DDI1 DDR1 DDX10 DDX18 DDX52 DEAF1 DEDD2 DEFB134 DEK DELE1 DEPTOR DGAT1 DGKB DGKE DHCR24 DHCR7 DHDH DHX16 DIAPH1 DIAPH3 DIO1 DIPK1C DISC1 DKK3 DKKL1 DLG1 DMAC2 DMGDH DMRTB1 DMRTC2 DMXL1 DNAAF4 DNAH7 DNAI2 DNAJA2 DNAJC10 DNAJC15 DNAJC28 DOCK4 DOCK5 DOP1B DPP4 DPYSL2 DRAM2 DRD2 DRD4 DSCC1 DSTN DUS4L DUSP14 DUSP19 DUSP2 DYNC1LI1 DYNC2H1 DYNC2I1 DYSF DZANK1 EBF2 EDIL3 EED EEF1D EFCAB11 EFL1 EFNA5 EFNB2 EGLN1 EHMT1 EIF4EBP1 EIF5 ELAPOR2 ELF1 ELOVL1 EMC10 EMCN EML4 EMP3 ENC1 ENOPH1 EOMES EPHA2 EPHA3 EPHA5 EPHA8 EPN1 EPS8L1 EPS8L2 EPYC ERBIN ERC2 ERCC3 ERF ERG ERICH4 ERLIN2 ESR2 ETFB ETNK2 ETV1 EVA1C EVI2B EXOC3L4 EXOC6 EXOC8 EXOSC4 EXOSC5 EXPH5 EYA4 F13B F2R F2RL1 F2RL2 FABP5 FABP6 FADD FAH FAHD2A FAM135A FAM151A FAM169A FAM171B FAM178B FAM184A FAM185A FAM81A FAM89A FAN1 FANCC FAP FARP2 FBLN7 FBP2 FBXL17 FBXL2 FBXL6 FBXO15 FBXO22 FBXO25 FBXO48 FCAR FCGRT FCHO2 FCHSD1 FER FER1L5 FFAR4 FGF1 FGF18 FGF19 FGF21 FGF3 FGF4 FGFBP3 FGFR1 FGGY FHDC1 FILIP1 FKTN FLACC1 FLOT1 FLT3LG FLVCR2 FMN2 FNDC3B FNDC8 FOXD1 FOXI1 FOXK1 FOXN3 FOXO1 FOXO3 FRA10AC1 FREM3 FRZB FSAF1 FSD1L FSTL1 FSTL4 FSTL5 FTCD FTCDNL1 FTL FTO FUT1 FUT2 FUZ FYN FZD1 GABBR1 GABPA GABRB2 GABRG3 GABRP GAL GALC GALNT13 GALNT2 GALNT7 GALNTL6 GAPT GARIN5A GART GAS2L2 GATAD1 GATD1 GBP2 GBP5 GCA GCG GCNT4 GDA GFM2 GFPT1 GFUS GIMAP1 GIMAP8 GIMD1 GJA5 GJA8 GK2 GK5 GKN1 GKN2 GLB1 GLI4 GLIS1 GLUD1 GMCL1 GMDS GML GNAI1 GNAO1 GNAQ GNG4 GNL1 GNPAT GNPDA1 GNRH1 GOLT1A GOT1L1 GPAA1 GPAT2 GPBP1 GPC1 GPD1L GPIHBP1 GPNMB GPR152 GPR157 GPR17 GPR22 GPR65 GPR85 GPR88 GPT2 GRID2 GRIK5 GRIN1 GRIN2D GRIN3A GRINA GRK7 GRM5 GRWD1 GSDMD GSTCD GTF2H4 GYS1 HACD2 HAND2 HAS1 HAVCR2 HBP1 HDAC3 HDAC4 HDGFL3 HDIP1 HEATR6 HEATR9 HECTD2 HELLS HEXB HGF HGH1 HHEX HIBCH HMCN1 HMGB2 HMGB4 HMGCR HMGXB4 HNF1B HNRNPD HNRNPUL1 HOMER1 HPS1 HRAS HRC HS2ST1 HS6ST1 HSD17B12 HSD17B14 HSF1 HSP90AB1 HSPA2 HSPA4L HSPA8 HSPBP1 HTRA4 HYCC1 HYCC2 HYI IARS2 IBSP IBTK IDE IER3 IFIH1 IFITM5 IFRD1 IFT25 IGF2BP3 IGHMBP2 IGLON5 IGSF21 IGSF3 IKZF2 IL11 IL15 IL17REL IL1RAP IL4I1 IL6 IMPDH1 INPP4B INSIG2 INSYN2B INTS13 INTU IPPK IQCJ IQGAP2 IQSEC3 IRAG1 IRF3 IRF7 IRX3 ISCA1 ISOC2 ITCH ITFG1 ITGA1 ITGAV ITGB5 ITPRIPL1 IWS1 IZUMO1 IZUMO2 JAK1 JAM2 JMY JOSD2 KALRN KANSL1L KANSL3 KASH5 KAT14 KAT6A KAZN KBTBD12 KBTBD6 KBTBD7 KCNA7 KCNC3 KCNH2 KCNH5 KCNH7 KCNIP1 KCNIP3 KCNIP4 KCNJ14 KCNJ3 KCNK1 KCNK10 KCNK9 KCNMB1 KCNT2 KCNU1 KCTD18 KCTD9 KDELR1 KDM4C KERA KHDRBS2 KIAA1217 KIAA1549L KIF11 KISS1 KITLG KLF13 KLHL2 KLHL7 KLHL9 KLK1 KLK10 KLK11 KLK12 KLK13 KLK14 KLK15 KLK4 KLK5 KLK6 KLK7 KLK8 KLK9 KLRG1 KMT5B KMT5C KRIT1 KRT71 KSR1 LAIR1 LAMA2 LAMA5 LAMP5 LARP1B LCP2 LDB3 LDLRAD1 LENG8 LENG9 LETM2 LGALS16 LGALSL LGI1 LGR6 LHFPL2 LIG3 LIM2 LIMS2 LIN28A LIN54 LIN7B LIPC LIPE LIPJ LIPK LMAN2L LMNTD2 LMO4 LMTK3 LNX1 LRAT LRBA LRP1B LRP5 LRP8 LRRC27 LRRC39 LRRC42 LRRC4B LRRC56 LRRD1 LRRIQ3 LRRN2 LRRN3 LSM1 LSM8 LSMEM1 LSS LTC4S LTO1 LUM LURAP1L LY6H LY9 LYPD4 LYST MAB21L2 MAB21L3 MACROD1 MAF1 MAFA MAGI2 MAGOH MAIP1 MAL MALL MALSU1 MAMSTR MAN2A1 MAP2K5 MAP3K13 MAP3K2 MAPK10 MAPK15 MARCHF1 MARCHF5 MAST4 MATN2 MB21D2 MCAT MCEE MCM3AP MCPH1 MCTP2 MDC1 MDGA2 MED25 MED8 MEF2A MEGF8 MELTF MERTK MESD METTL14 METTL25 MEX3B MFSD6 MFSD8 MGAM2 MGAT4B MGLL MGME1 MIER3 MINPP1 MLPH MMP1 MMP12 MMP13 MMP20 MMP27 MMP28 MMP3 MMP7 MMP8 MMRN2 MOG MPDZ MPHOSPH10 MPL MPLKIP MRAP2 MRGPRF MRNIP MROH1 MROH6 MROH7 MRPL13 MRPL21 MRPL37 MRPL39 MRPL50 MRPS18B MRPS5 MSI2 MSMO1 MSX2 MT3 MT4 MTA1 MTBP MTERF1 MTHFD1 MTMR10 MTMR3 MTNR1B MTRF1 MUCL3 MUTYH MXD1 MYADM MYBPC2 MYBPH MYC MYH14 MYH4 MYH8 MYL1 MYLK MYLK3 MYO15A MYO18B MYO1D MYO1E MYO7B MYOF MYOZ2 NAA15 NAA50 NAALAD2 NAB1 NADSYN1 NAF1 NAMPT NAPRT NAPSA NAT14 NAV3 NCAM2 NCAPG2 NCAPH NCKAP1 NCOR2 NCR1 NDC1 NDFIP1 NDUFB3 NDUFS4 NDUFS8 NDUFV1 NEFL NEFM NEK10 NEK7 NELL2 NEMP2 NETO2 NEURL3 NF1 NFU1 NGF NHERF2 NHLH2 NID1 NIF3L1 NKD2 NKG7 NLE1 NLK NLN NLRP12 NLRP9 NOA1 NOC3L NOS1AP NOS3 NOSIP NOVA1 NPAT NPC1 NPHP1 NPM1 NPNT NQO2 NR1H2 NR3C2 NRAS NRDE2 NREP NRM NSD3 NSMF NTF4 NTM NTN5 NUCB1 NUDT21 NUDT8 NUP133 NUP160 NUP35 NUP42 NUP62 OAS1 OBSCN OCA2 ODF2L ODR4 OGFOD1 OLFM3 OLFM4 OMG OPLAH OPN4 OR10D3 OR11A1 OR13C4 OR1L1 OR2G6 OR2M4 OR2T1 OR2T11 OR2W3 OR4K15 OR6C3 OR6C75 OR6C76 OR8D2 ORC2 ORC6 OSBPL3 OSBPL5 OTOG OTOGL OTP OTUD7B OVOL2 PAFAH1B3 PAG1 PAIP1 PAK5 PALLD PAPSS2 PARP10 PARPBP PARS2 PATJ PCBP1 PCCB PCDH1 PCDH12 PCDH15 PCDH17 PCDH8 PCDHA10 PCDHA3 PCDHA4 PCDHAC2 PCDHB1 PCDHB13 PCDHB14 PCDHB15 PCDHB4 PCDHB6 PCDHB7 PCDHGA4 PCDHGA6 PCDHGA7 PCDHGB5 PCDHGC4 PCSK2 PDC PDCD6IP PDE10A PDE1C PDE3A PDE4D PDE4DIP PDE6C PDE8A PDE8B PDGFD PDIA5 PDLIM5 PDPK1 PDS5A PDZK1 PELI1 PEPD PET117 PEX1 PEX12 PEX5L PGAP4 PGBD5 PGBDF PGGHG PHF14 PHGDH PHRF1 PIGK PIH1D1 PIK3C2B PIK3CG PIM3 PIP5K1B PITPNM1 PKD2L2 PKDCC PKP3 PLA2R1 PLCB1 PLCB4 PLCE1 PLCG2 PLCL1 PLD5 PLEC PLEK PLEKHA2 PLEKHA4 PLEKHA6 PLEKHH2 PLK2 PLK4 PLPBP PLPP1 PLPP5 PLPPR1 PLXDC2 PLXNA2 PML PNKP PNMA2 PNP POC5 PODN POGLUT3 POLB POLD1 POLK POLR1H POLR2D POLR3F POU2F2 POU5F1 PPFIA1 PPFIA3 PPHLN1 PPIL3 PPM1A PPP1R10 PPP1R11 PPP1R12B PPP1R12C PPP1R15A PPP1R15B PPP1R18 PPP1R1C PPP1R36 PPP1R3C PPP2R1A PPP2R2A PPP6R1 PPP6R3 PPWD1 PRDM16 PRDM2 PREX1 PREX2 PRG4 PRKAR2B PRKCG PRKCI PRKD1 PRKDC PRKG1 PRMT1 PRMT2 PROC PROKR1 PROM2 PRR16 PRR19 PRR3 PRRG2 PRSS12 PRSS22 PRUNE2 PSMC1 PSMD11 PSMD14 PSORS1C2 PTBP3 PTCHD4 PTDSS2 PTGFRN PTGS2 PTH2 PTOV1 PTPN12 PTPN14 PTPRCAP PTPRD PTPRG PTPRH PTPRJ PTPRS PTPRU PTPRZ1 PTTG1 PWWP2A PXDC1 PXYLP1 PYCR2 PYCR3 QRFPR RAB11FIP1 RAB11FIP4 RAB1A RAB20 RAB3C RAB4A RABAC1 RABGGTB RAD51D RALA RAPGEF5 RARB RASA1 RASA2 RASGRP1 RASIP1 RASL10B RASSF7 RAVER2 RBBP9 RBL2 RBM46 RBMS1 RBMS3 RBP4 RCN3 RDH13 RELL2 REN REX1BD RFFL RFX3 RGS9 RHBDL3 RHOT1 RHOU RHPN1 RIC3 RIMS2 RIPOR3 RIPPLY2 RMC1 RMDN1 RNF115 RNF130 RNF135 RNF14 RNF144B RNF180 RNF20 RNF24 RNF39 RNF7 RNH1 ROPN1 ROS1 RPA1 RPE RPGRIP1L RPL10L RPL13A RPL18 RPL28 RPP21 RPS23 RPS3A RPS6KB2 RRAS RRBP1 RSAD2 RTCA RTN4RL1 RUNDC3B RUVBL2 RWDD3 RYR2 RYR3 S100B S100Z SACK1B SACK1E SAMTOR SAP130 SAP30 SASS6 SATB2 SAXO2 SBF2 SBK2 SBK3 SCAF1 SCAMP1 SCARA3 SCD5 SCP2 SCRG1 SCRT1 SCUBE1 SCX SDHAF4 SDK1 SDR9C7 SEC22A SEC23A SEC23B SEC24D SEC31A SECTM1 SELENOF SEMA3A SEMA3C SEMA3D SEMA4C SEMA5B SERPINB9 SERPINF1 SERPINF2 SFT2D3 SFTA2 SGCD SGMS1 SGO2 SGPP1 SGTB SH3BP4 SH3D19 SH3GL3 SH3GLB1 SH3RF1 SHANK1 SHANK2 SHARPIN SHCBP1 SHISA7 SHISAL2B SIDT2 SIGIRR SIGLEC10 SIGLEC15 SIX4 SLA SLAMF7 SLC10A2 SLC12A7 SLC12A8 SLC17A7 SLC1A4 SLC1A7 SLC22A15 SLC24A3 SLC25A2 SLC25A21 SLC25A31 SLC25A36 SLC25A42 SLC25A46 SLC26A3 SLC26A4 SLC35A3 SLC35B2 SLC35G1 SLC36A4 SLC38A9 SLC39A8 SLC44A1 SLC44A3 SLC44A5 SLC4A10 SLC4A7 SLC52A2 SLC6A18 SLC6A19 SLC71A1 SLC9C2 SLF1 SLFN11 SLFN14 SLITRK1 SLU7 SMAD3 SMAP1 SMARCAD1 SMCHD1 SMYD4 SNCG SNED1 SNRNP200 SNRNP27 SNTB1 SNX5 SOD2 SOX13 SPACA3 SPACA4 SPACA6 SPARC SPATA22 SPATC1 SPATC1L SPATS2L SPDL1 SPHK2 SPIB SPINDOC SPMAP2L SPOCK1 SPRED2 SPRTN SPRY4 SPSB4 SQSTM1 SREK1 SREK1IP1 SSBP2 SSBP3 SSC5D ST8SIA2 STAR STARD5 STARD7 STAT4 STIM2 STK31 STK32B STMN2 STPG2 STXBP4 STXBP6 SUCLG2 SUGT1 SULT2B1 SUSD5 SUZ12 SV2C SVEP1 SYNE2 SYNGR4 SYNPO2 SYNRG SYPL1 SYT3 SYT5 SZT2 TACC1 TADA2A TAF2 TAF5L TAFA5 TBC1D12 TBC1D14 TBC1D17 TBC1D19 TBC1D22A TBC1D9B TBCA TBCE TBCK TBR1 TBX10 TBX18 TCEANC2 TCERG1L TCF19 TCF4 TCIRG1 TDP1 TDRD9 TDRP TEAD2 TECPR2 TEFM TENM3 TENT2 TERT TESMIN TET1 TET2 TFDP2 TG TGFB1 TGFBR2 THAP4 THAP9 THEMIS THOC3 THSD7B TIA1 TIE1 TIGD5 TIMM21 TLCD4 TLNRD1 TLR2 TLR6 TLX3 TM2D2 TM6SF1 TMC3 TMCO1 TMCO4 TMEM125 TMEM127 TMEM131 TMEM134 TMEM143 TMEM145 TMEM150B TMEM150C TMEM168 TMEM171 TMEM174 TMEM176A TMEM176B TMEM179 TMEM190 TMEM192 TMEM225 TMEM232 TMEM238 TMEM50B TMEM59 TMEM61 TMEM86B TMEM87B TMEM91 TMEM98 TMPRSS11F TMPRSS15 TMTC1 TMX4 TNKS TNKS2 TNNI3 TNNT1 TNPO1 TOMM7 TOPAZ1 TPCN2 TPR TRAK2 TRAPPC12 TRAPPC13 TRAPPC9 TRIM10 TRIM15 TRIM23 TRIM25 TRIM26 TRIM39 TRIM40 TRIM42 TRIM45 TRIM5 TRIM67 TRIM71 TRIP13 TRMT13 TRPC1 TRPC6 TRPM1 TRPM2 TRPM3 TRPM4 TSC22D2 TSKS TSPEAR TSPO TTC1 TTC13 TTC22 TTC4 TTC7B TTF2 TTLL12 TTLL8 TTYH1 TUBB TULP2 TUT7 TYRP1 TYW5 U2AF2 UBA5 UBA52 UBE2S UBP1 UCHL3 UCK2 UGCG UGGT1 UGP2 UIMC1 ULBP3 UMPS UNC45B UNC80 UNC93B1 UPK3A URB2 USO1 USP24 USP43 UTP15 UTP6 UTRN UVRAG VANGL1 VARS2 VAV2 VPS35 VPS41 VPS50 VPS54 VRK2 VRK3 VSIG10L VTCN1 VWA5A VWC2 WAC WBP4 WDR33 WDR41 WHAMM WSCD2 XKR6 XPNPEP3 XRCC1 XYLT1 YAE1 YBEY YIPF1 YTHDC2 YTHDF2 YWHAZ ZAP70 ZBED3 ZBED4 ZBED6 ZBTB1 ZBTB25 ZBTB38 ZBTB41 ZC3H11A ZC3H15 ZC3H3 ZCWPW2 ZFAND5 ZFAND6 ZFP57 ZFYVE28 ZNF114 ZNF133 ZNF148 ZNF175 ZNF189 ZNF2 ZNF207 ZNF25 ZNF264 ZNF277 ZNF385D ZNF423 ZNF432 ZNF473 ZNF514 ZNF524 ZNF526 ZNF536 ZNF543 ZNF574 ZNF579 ZNF581 ZNF613 ZNF614 ZNF621 ZNF623 ZNF628 ZNF703 ZNF784 ZNF804A ZNF804B ZNF830 ZNF865 ZP4 ZSWIM5

Column: 12864_2020_7267_MOESM5_ESM.xlsx-Table_S3-4-Unnamed_4
Caption: By merging overlapping CNVs across all the 8**5**  Additional file 5: Table S3. List of CNVRs and genes overlapping with CNVRs identified in this study
Genes (1024): A1CF AADACL3 AAK1 ABCB10 ABCB8 ABCF1 ABHD17C ABI3BP ACACA ACOT11 ACP4 ACTBL2 ACTR1B ACTR2 ADAMTS1 ADAMTS2 ADAMTS3 ADAMTS5 ADAMTS6 ADAMTSL3 ADAP2 ADCK5 ADRA1A ADRA2B ADSS1 AFTPH AGPS AGXT AHCY AK4 AKAP19 AKAP5 AKAP9 AKT1S1 AKTIP ALB ALDH16A1 ALDH3B2 ALG12 ALG14 AMFR AMMECR1L AMPH ANAPC1 ANKIB1 ANKRA2 ANKRD23 ANKRD39 ANO1 ANO9 ANTXR1 ANXA10 ANXA4 AOC1 AOPEP AOX1 AP2A1 AP2A2 AP3B1 APLF APOOL APP ARHGAP10 ARHGAP25 ARHGEF1 ARHGEF28 ARID5A ARMC10 ARNT2 ARSB ARV1 ASAH2 ASIC2 ASIC3 ASIP ASPDH ASPM ASPRV1 ASTL ATAD5 ATAT1 ATF5 ATG9B ATP6V1G3 AURKC AXL AZI2 AZIN1 B3GNT8 B9D2 BAX BBS2 BCAP29 BCAT2 BCL2A1 BCL2L11 BCL2L12 BHMT BHMT2 BIN1 BMP10 BMPR1B BNC1 BOP1 BRD1 BRD9 BRSK1 BSND BTBD1 BTG3 BUB1 BZW1 C17orf75 C17orf78 C19orf84 C1orf198 C21orf91 C2orf42 C6orf136 C6orf15 C8orf34 CA10 CA11 CABP2 CABP4 CACNA2D1 CACNG6 CACNG7 CACNG8 CAMK4 CASP8 CATSPERQ CBR4 CCDC106 CCDC3 CCDC34 CCDC71L CCDC93 CCDC97 CCER1 CCHCR1 CCL14 CCL17 CCL5 CCND1 CCR4 CCSAP CCSER1 CCT6B CD34 CD37 CD69 CD79A CDCA2 CDCP2 CDHR3 CDHR5 CDK13 CDK14 CDK2AP2 CDK5 CDK5R1 CDSN CEMIP CENPK CEP112 CEP68 CERT1 CES5A CFAP161 CFHR5 CFLAR CHD5 CHD9 CHKA CHL1 CHODL CIAO1 CIC CIMAP2 CLASP1 CLCA1 CLCA2 CLCA4 CLDND2 CLEC11A CLK1 CLSTN2 CMC1 CMPK2 CMTM6 CMTM8 CMYA5 CNFN CNGB3 CNMD CNN3 CNNM3 CNNM4 CNOT10 CNTFR CNTN5 CNTN6 COG5 COPG2 COPRS COX5B COX6B2 CPE CPQ CPSF1 CPT1A CPT1C CPT2 CRHBP CRLF3 CRTAP CSMD1 CSRP1 CTSL CTTN CWC27 CYB5R5 CYC1 CYP27C1 CYP2S1 CYP4B1 CYP51A1 CYTH2 CZIB DAPK1 DBP DCN DCUN1D5 DDHD1 DDI1 DDR1 DDX10 DDX18 DDX52 DEAF1 DEDD2 DEK DEPTOR DGAT1 DHCR24 DHCR7 DHDH DHX16 DIAPH3 DIO1 DISC1 DKKL1 DLG1 DMAC2 DMGDH DMRTC2 DNAH7 DNAI2 DNAJC10 DOCK4 DOCK5 DOP1B DPP4 DPYSL2 DRD4 DUS4L DUSP14 DUSP19 DUSP2 DYNC1LI1 DYNC2H1 EBF2 EEF1D EFL1 EGLN1 EHMT1 EIF5 ELF1 EMC10 EMP3 ENC1 ENOPH1 EOMES EPHA3 EPN1 EPS8L1 EPS8L2 EPYC ERBIN ERCC3 ERF ERG ESR2 ETFB EVI2B EXOC3L4 EXOC8 EXOSC4 EXOSC5 F13B F2R F2RL1 F2RL2 FADD FAH FAHD2A FAM169A FAM178B FAM81A FAM89A FAN1 FANCC FAP FBLN7 FBP2 FBXL2 FBXL6 FBXO25 FBXO48 FCAR FCGRT FCHO2 FER FER1L5 FGF18 FGF19 FGF21 FGF3 FGF4 FLACC1 FLOT1 FLT3LG FNDC3B FNDC8 FOXD1 FOXI1 FRZB FSAF1 FSTL5 FTCDNL1 FTO FUT1 FUT2 FUZ FYN FZD1 GABBR1 GABPA GABRG3 GABRP GAL GALC GALNT2 GALNT7 GALNTL6 GAPT GARIN5A GAS2L2 GATAD1 GATD1 GBP2 GBP5 GCA GCG GCNT4 GFM2 GFPT1 GFUS GJA5 GK5 GKN1 GKN2 GLB1 GLI4 GLIS1 GNAI1 GNL1 GNPAT GNRH1 GPAA1 GPAT2 GPBP1 GPC1 GPR152 GPR157 GPR17 GPR22 GPR65 GPR85 GPT2 GRID2 GRIK5 GRIN2D GRINA GRK7 GRWD1 GSDMD GSTCD GTF2H4 GYS1 HAND2 HAS1 HBP1 HDAC4 HDGFL3 HDIP1 HEATR6 HEATR9 HGF HGH1 HIBCH HMCN1 HMGCR HMGXB4 HNF1B HNRNPD HNRNPUL1 HOMER1 HRAS HRC HS6ST1 HSD17B14 HSF1 HSPA2 HSPA8 HSPBP1 HYCC2 IARS2 IBSP IBTK IER3 IFIH1 IFITM5 IFRD1 IFT25 IGHMBP2 IGLON5 IL11 IL4I1 INSIG2 INSYN2B IQCJ IQGAP2 IQSEC3 IRF3 IRF7 IRX3 ISOC2 ITCH ITFG1 ITPRIPL1 IWS1 IZUMO1 JAK1 JAM2 JMY JOSD2 KANSL3 KASH5 KAZN KBTBD12 KBTBD6 KBTBD7 KCNA7 KCNC3 KCNH2 KCNH7 KCNIP1 KCNIP3 KCNJ14 KCNK1 KCNK10 KCNMB1 KCNT2 KCTD18 KCTD9 KDELR1 KERA KLF13 KLHL2 KLHL9 KLK10 KLK11 KLK12 KLK13 KLK14 KLK15 KLK4 KLK5 KLK6 KLK7 KLK8 KMT5B KMT5C KSR1 LAMA2 LAMP5 LCP2 LDLRAD1 LGALS16 LGALSL LGR6 LHFPL2 LIG3 LIM2 LIMS2 LIN28A LIN54 LIN7B LIPE LIPJ LIPK LMAN2L LMTK3 LRAT LRP1B LRP5 LRP8 LRRC42 LRRC4B LRRD1 LRRN3 LSM8 LSMEM1 LTC4S LTO1 LUM LY6H LYPD4 MAF1 MAFA MAIP1 MALL MAMSTR MAP2K5 MAP3K13 MAP3K2 MAPK10 MAPK15 MARCHF1 MATN2 MCEE MDC1 MED25 MEF2A MEGF8 MERTK MESD MEX3B MFSD6 MGAT4B MIER3 MINPP1 MMP1 MMP12 MMP13 MMP20 MMP27 MMP28 MMP3 MMP7 MMP8 MOG MPHOSPH10 MPLKIP MRGPRF MRNIP MROH1 MROH6 MRPL21 MRPL39 MRPS18B MRPS5 MSMO1 MT3 MT4 MTERF1 MTHFD1 MTMR10 MTNR1B MTRF1 MXD1 MYADM MYBPC2 MYH14 MYH4 MYH8 MYLK3 MYO15A MYO1D MYO1E MYO7B NAA50 NAB1 NADSYN1 NAF1 NAMPT NAPRT NAPSA NAT14 NCAM2 NCAPH NCKAP1 NCR1 NDC1 NDUFB3 NDUFV1 NEFL NEFM NEK10 NEK7 NEMP2 NETO2 NEURL3 NF1 NIF3L1 NKD2 NKG7 NLE1 NLK NLN NLRP12 NLRP9 NOA1 NOS3 NOSIP NPHP1 NPNT NR1H2 NRM NSMF NTF4 NTM NTN5 NUCB1 NUDT21 NUP133 NUP35 NUP62 OBSCN ODF2L ODR4 OGFOD1 OLFM3 OLFM4 OMG OPLAH OR13C4 OR2G6 OR2M4 OR2T1 OR2T11 OR6C3 OR6C75 OR6C76 OR8D2 ORC2 ORC6 OSBPL3 OSBPL5 OTOG OTOGL OTP PAFAH1B3 PAK5 PALLD PAPSS2 PARP10 PARS2 PATJ PCBP1 PCCB PCDH8 PCSK2 PDC PDCD6IP PDE10A PDE3A PDE4D PDE4DIP PDGFD PDLIM5 PDZK1 PELI1 PEX1 PEX12 PGBD5 PGBDF PGGHG PHF14 PHRF1 PIGK PIH1D1 PIK3CG PIM3 PITPNM1 PLCB1 PLCB4 PLD5 PLEC PLEK PLEKHA4 PLK2 PLXDC2 PLXNA2 PNKP PNMA2 POC5 PODN POLB POLD1 POLK POLR1H POLR2D POU2F2 POU5F1 PPFIA1 PPFIA3 PPP1R10 PPP1R11 PPP1R12C PPP1R15A PPP1R18 PPP1R36 PPP2R2A PPP6R1 PPP6R3 PPWD1 PREX2 PRG4 PRKAR2B PRKCG PRKG1 PRMT1 PRMT2 PROKR1 PROM2 PRR16 PRR19 PRR3 PRRG2 PRSS12 PRSS22 PSMD11 PSORS1C2 PTDSS2 PTGS2 PTH2 PTOV1 PTPN14 PTPRD PTPRU PXDC1 PXYLP1 PYCR3 RAB11FIP4 RAB1A RAB3C RAB4A RABAC1 RALA RARB RASA2 RASGRP1 RASIP1 RASL10B RASSF7 RAVER2 RBL2 RBM46 RBMS1 RCN3 RDH13 RFFL RGS9 RHBDL3 RHOT1 RHOU RHPN1 RMDN1 RNF115 RNF130 RNF135 RNF24 RNF39 RNF7 RNH1 RPGRIP1L RPP21 RRAS RSAD2 RUVBL2 RWDD3 S100B S100Z SACK1B SACK1E SAMTOR SAP130 SAP30 SATB2 SAXO2 SBK2 SBK3 SCAF1 SCAMP1 SCD5 SCP2 SCRG1 SCRT1 SCX SDK1 SEC31A SELENOF SEMA3C SEMA3D SEMA4C SERPINB9 SFT2D3 SFTA2 SGCD SGMS1 SGO2 SGPP1 SGTB SH3GL3 SH3GLB1 SH3RF1 SHANK1 SHANK2 SHARPIN SHCBP1 SHISA7 SHISAL2B SIGIRR SIGLEC15 SLAMF7 SLC12A7 SLC17A7 SLC1A4 SLC1A7 SLC24A3 SLC25A42 SLC26A3 SLC26A4 SLC36A4 SLC44A3 SLC44A5 SLC4A10 SLC4A7 SLC6A18 SLC6A19 SLFN14 SNRNP200 SPACA3 SPACA4 SPACA6 SPATC1 SPATS2L SPDL1 SPHK2 SPMAP2L SPRED2 SPRTN SPSB4 SQSTM1 SREK1IP1 SSBP3 SSC5D STARD5 STARD7 STMN2 STPG2 SUCLG2 SUGT1 SULT2B1 SUSD5 SUZ12 SV2C SYNE2 SYNGR4 SYNRG SYPL1 SYT3 SYT5 TAFA5 TBC1D17 TBC1D9B TBCA TBCK TBR1 TCEANC2 TCERG1L TCF19 TCIRG1 TDRD9 TDRP TEAD2 TEFM TENM3 TENT2 TERT TESMIN TFDP2 TGFB1 THAP9 THSD7B TIA1 TIGD5 TLCD4 TLNRD1 TLR2 TLX3 TM6SF1 TMC3 TMEM127 TMEM131 TMEM134 TMEM143 TMEM145 TMEM150B TMEM150C TMEM168 TMEM171 TMEM174 TMEM176A TMEM176B TMEM190 TMEM192 TMEM238 TMEM59 TMEM61 TMEM86B TMEM87B TMEM98 TMPRSS11F TMPRSS15 TMTC1 TMX4 TNNI3 TNNT1 TNPO1 TPR TRAK2 TRAPPC13 TRIM10 TRIM15 TRIM23 TRIM26 TRIM39 TRIM40 TRIM42 TRIM67 TRIM71 TRIP13 TRPM1 TRPM2 TRPM4 TSKS TTC13 TTC22 TTC4 TTC7B TTLL8 TUBB TULP2 U2AF2 UBE2S UBP1 UGGT1 UGP2 UNC45B UNC93B1 UPK3A URB2 USO1 USP24 UTP15 VARS2 VPS35 VPS41 VPS54 VRK3 VSIG10L WBP4 WDR33 WDR41 WSCD2 XRCC1 YAE1 YIPF1 YTHDC2 ZAP70 ZBED3 ZBED4 ZBTB1 ZBTB38 ZBTB41 ZC3H3 ZFP57 ZNF175 ZNF2 ZNF207 ZNF25 ZNF264 ZNF277 ZNF385D ZNF432 ZNF473 ZNF514 ZNF524 ZNF526 ZNF543 ZNF574 ZNF579 ZNF581 ZNF613 ZNF614 ZNF623 ZNF628 ZNF784 ZNF830 ZNF865

Column: 12864_2020_7267_MOESM5_ESM.xlsx-Table_S3-6-Unnamed_4
Caption: By merging overlapping CNVs across all the 8**5**  Additional file 5: Table S3. List of CNVRs and genes overlapping with CNVRs identified in this study
Genes (772): A1CF AADACL3 ABCB10 ABCB8 ABCF1 ABHD17C ABI3BP ACAT1 ACP4 ADAM2 ADAM32 ADAM9 ADAMTS6 ADAMTSL3 ADCK5 ADCY5 ADGRA2 ADGRB3 ADIRF ADRA1B AFG2A AGPS AGXT AKAP19 AKT1S1 AKT3 ALDH16A1 ALDH3B2 ALDOB ALG14 AMFR AMMECR1L ANKRA2 ANO1 ANO9 ANXA10 AOAH AOC1 AP2A1 AP2A2 APOOL ARAP3 ARF1 ARHGEF1 ARMC10 ARNT2 ARV1 ASAH2 ASH2L ASIC3 ASPDH ATAT1 ATF5 ATG9B ATM ATP10B ATP1A1 ATRNL1 AXL B3GNT8 B9D2 BAAT BAX BBS2 BCAT2 BCL2A1 BCL2L12 BIN1 BLTP1 BMPR1A BNC1 BNC2 BOP1 BRD9 BRF2 BTAF1 BTBD1 C11orf65 C11orf87 C18orf63 C19orf84 C1QTNF2 C1orf198 C6orf136 C6orf15 CA10 CA11 CABP2 CABP4 CACNA2D1 CARD11 CARS2 CASQ2 CATSPERQ CBR4 CCBE1 CCDC126 CCDC14 CCDC192 CCDC73 CCDC93 CCDC97 CCER1 CCHCR1 CCND1 CCNJL CCSAP CCSER1 CD101 CD2 CD37 CD79A CDH4 CDH5 CDHR5 CDK2AP2 CDK5 CDSN CEMIP CENPK CEP162 CEP55 CES5A CFAP161 CHD5 CHKA CHL1 CHORDC1 CIC CLDND2 CLEC11A CLSTN2 CNFN CNN3 CNTFR CNTN5 COBLL1 COL14A1 COL24A1 COL6A2 COPG2 CPEB3 CPSF1 CPT1A CPT1C CSMD1 CSMD3 CSTF3 CTTN CUL5 CWC27 CYB5A CYB5R4 CYC1 CYP26A1 CYP26B1 CYP26C1 CYP27C1 CYP2S1 CYP4X1 CYTH2 DBF4 DBP DCN DDHD2 DDR1 DDX10 DDX18 DEAF1 DEDD2 DELE1 DEPTOR DGAT1 DGKB DHCR7 DHDH DHX16 DIAPH1 DIPK1C DISC1 DKKL1 DMAC2 DMRTC2 DNAH7 DOCK4 DPP4 DRAM2 DRD4 DUSP19 DYSF EEF1D EFCAB11 EFL1 EGLN1 EIF4EBP1 EMC10 EMP3 EPHA3 EPHA5 EPS8L2 EPYC ERBIN ERCC3 ERF ERICH4 ERLIN2 ETFB ETNK2 ETV1 EXOC3L4 EXOC6 EXOC8 EXOSC4 EXOSC5 EXPH5 EYA4 FABP6 FADD FAH FAM135A FAM89A FAN1 FAP FBXL6 FBXO15 FBXO25 FCGRT FCHSD1 FFAR4 FGF1 FGF19 FGF21 FGF3 FGF4 FGFBP3 FGFR1 FLOT1 FLT3LG FNDC3B FOXI1 FOXN3 FRA10AC1 FREM3 FSAF1 FSTL5 FTCD FUT1 FUT2 FUZ GABBR1 GABRB2 GABRG3 GAL GALNT13 GALNT2 GALNTL6 GARIN5A GATD1 GBP5 GCA GCG GDA GFUS GK5 GLI4 GML GNL1 GNPAT GOLT1A GOT1L1 GPAA1 GPNMB GPR152 GPR157 GPR17 GPR85 GRIK5 GRIN1 GRIN2D GRIN3A GRINA GRK7 GRWD1 GSDMD GTF2H4 GYS1 HACD2 HAS1 HDAC3 HDAC4 HDGFL3 HECTD2 HELLS HGH1 HHEX HIBCH HMGXB4 HNRNPUL1 HPS1 HRAS HRC HS6ST1 HSD17B12 HSD17B14 HSF1 HSPA4L HSPA8 HTRA4 HYCC1 IBTK IDE IER3 IFIH1 IFITM5 IFRD1 IGF2BP3 IGHMBP2 IGLON5 IGSF3 IKZF2 IL1RAP IL4I1 IL6 INPP4B INSIG2 INSYN2B INTU IPPK IRF3 IRF7 ITGA1 ITGB5 IWS1 IZUMO1 JOSD2 KALRN KASH5 KBTBD12 KCNA7 KCNC3 KCNH2 KCNH5 KCNH7 KCNIP4 KCNJ14 KCNJ3 KCNMB1 KCNU1 KDELR1 KDM4C KERA KHDRBS2 KIF11 KISS1 KLF13 KLHL9 KLK10 KLK11 KLK12 KLK13 KLK14 KLK15 KLK4 KLK5 KLK6 KLK7 KLK8 KLRG1 KMT5B KSR1 LAMP5 LARP1B LCP2 LDB3 LETM2 LGALS16 LGI1 LIM2 LIMS2 LIN28A LIN7B LIPE LIPJ LMTK3 LRP1B LRP5 LRRC4B LRRN2 LRRN3 LSM1 LSMEM1 LSS LTO1 LUM LURAP1L LY6H LYPD4 MAB21L3 MAF1 MAFA MALSU1 MAMSTR MAN2A1 MAP3K2 MAPK15 MARCHF5 MAST4 MCEE MCM3AP MDC1 MDGA2 MED25 MEGF8 MESD METTL25 MEX3B MFSD6 MFSD8 MGAM2 MINPP1 MMRN2 MOG MPDZ MPHOSPH10 MRAP2 MRGPRF MROH1 MROH6 MRPL21 MRPL50 MRPS18B MT3 MT4 MTA1 MTBP MTMR10 MTMR3 MTNR1B MYBPC2 MYH14 MYLK MYO7B MYOF NAALAD2 NAB1 NADSYN1 NAPRT NAPSA NCKAP1 NCOR2 NDFIP1 NDUFV1 NELL2 NEMP2 NGF NHLH2 NKD2 NKG7 NLN NLRP12 NOA1 NOC3L NOS3 NOSIP NOVA1 NPAT NR1H2 NRAS NRDE2 NRM NSD3 NTF4 NTN5 NUCB1 NUDT21 NUP133 NUP35 NUP42 NUP62 OAS1 OBSCN ODF2L OGFOD1 OPLAH OPN4 OR10D3 OR13C4 OR1L1 OR2G6 OR2M4 OR2T1 OR2T11 OR6C75 OR6C76 OR8D2 OSBPL5 PAFAH1B3 PAK5 PALLD PAPSS2 PARP10 PARPBP PATJ PCCB PCDH1 PCDH12 PCDH15 PCDH17 PCDHB1 PCDHB13 PCDHB14 PCDHB15 PCDHB4 PCDHB6 PCDHB7 PCDHGA4 PCDHGA6 PCDHGA7 PCDHGB5 PCDHGC4 PDE4DIP PDE6C PDIA5 PGAP4 PGBD5 PGGHG PHRF1 PIH1D1 PIK3C2B PITPNM1 PLCB1 PLCB4 PLCE1 PLCL1 PLEC PLEKHA2 PLEKHA4 PLEKHA6 PLK4 PLPBP PLPPR1 PNKP POGLUT3 POLB POLD1 POLR1H POLR2D POU2F2 POU5F1 PPFIA1 PPFIA3 PPHLN1 PPP1R10 PPP1R11 PPP1R15A PPP1R15B PPP1R18 PPP1R3C PPP6R3 PPWD1 PRKD1 PRKG1 PRMT1 PRR19 PRR3 PRRG2 PSMC1 PSORS1C2 PTDSS2 PTGFRN PTH2 PTOV1 PTPRD PTPRG PTPRU PWWP2A PXDC1 PXYLP1 PYCR3 RAB11FIP1 RAB4A RABAC1 RABGGTB RAPGEF5 RASA1 RASA2 RASIP1 RASSF7 RBMS1 RBP4 RCN3 RELL2 REN RHOU RHPN1 RIC3 RIPPLY2 RNF20 RNF39 RNF7 RNH1 RPA1 RPL10L RPP21 RRAS RTN4RL1 RUNDC3B RUVBL2 RWDD3 RYR2 SACK1E SAMTOR SAP130 SAXO2 SBF2 SCAF1 SCRT1 SCX SDHAF4 SDK1 SEC22A SEMA3D SERPINB9 SERPINF1 SERPINF2 SFT2D3 SFTA2 SGCD SGMS1 SGTB SH3GL3 SH3RF1 SHANK1 SHANK2 SHARPIN SHISAL2B SIGIRR SLAMF7 SLC12A7 SLC12A8 SLC17A7 SLC22A15 SLC25A2 SLC25A21 SLC25A31 SLC35G1 SLC36A4 SLC44A3 SLC44A5 SLC4A10 SLC6A18 SLC6A19 SLITRK1 SLU7 SMARCAD1 SMYD4 SNCG SNTB1 SOX13 SPACA4 SPACA6 SPATA22 SPATC1 SPATC1L SPHK2 SPRTN SPRY4 SPSB4 SREK1IP1 STAR STARD5 STK32B SULT2B1 SVEP1 SYNGR4 SYT3 TACC1 TAF2 TBC1D12 TBC1D17 TBR1 TBX18 TCF19 TCF4 TCIRG1 TDP1 TDRP TEAD2 TENM3 TERT TESMIN TFDP2 TGFB1 THSD7B TIGD5 TIMM21 TLCD4 TLNRD1 TLR2 TM2D2 TM6SF1 TMC3 TMEM134 TMEM143 TMEM145 TMEM168 TMEM176A TMEM176B TMX4 TNKS TNKS2 TOMM7 TRAPPC13 TRIM10 TRIM15 TRIM23 TRIM26 TRIM39 TRIM40 TRIM42 TRIM45 TRIM67 TRIP13 TRPC1 TRPC6 TRPM1 TRPM3 TRPM4 TSKS TTC1 TTC13 TTC7B TTF2 TUBB TULP2 TYRP1 UBA5 UGGT1 UIMC1 UMPS UNC93B1 URB2 VANGL1 VARS2 VRK3 VSIG10L VTCN1 VWA5A WAC WDR33 XPNPEP3 YBEY YTHDC2 ZBED6 ZBTB38 ZC3H3 ZFAND5 ZFP57 ZNF148 ZNF175 ZNF189 ZNF25 ZNF277 ZNF432 ZNF473 ZNF526 ZNF574 ZNF613 ZNF614 ZNF623 ZNF703 ZP4
